Paper: PMC3323576
Source: Rummagene, which extracts columns of genes from supplementary tables. Genes are given as human symbols even where the study used another organism, and not in the table's order.

Column: pone.0034656.pdf-0-Unnamed_1
Genes (12): NT5E, ALCAM, CXCR4, CD44, ITGB1, THY1, KDR, PROM1, ANPEP, CD34, PTPRC, ITGA5
